Paper: PMC12213949
Gene lists read by software from the paper's tables and supplementary files (Rummagene). Names were converted to human gene symbols, whatever the organism studied; row order is not kept.

Column: main.nxml-Table_3-Gene
Genes (73): MGP MET MYH1 SOX9 FGF18 SFRP2 TAGLN PDGFA CDH2 EFNB1 MYCBP L1CAM TCF4 EPHA6 FOSL1 RUNX2 ANGPT2 VIM HNF1A MMP7 ID2 HGF PTGS2 NOS2 DCN FGF9 DES BMP4 BIRC5 AXIN2 LBH MSL1 MYC MYCN SOX17 LGR5 ACTA2 SNAI1 CD44 SLTM CSF1 CSF1R ITGB1 RGS5 VEGFA COL1A2 ACTG2 LEF1 ZEB1 JUN CCND1 EDN1 VTN BMP7 CNN1 BMP2 SOX2 MMP14 PLAUR MMP9 CTNNB1 THBS4 SNAI2 KDR TWIST1 NRCAM PPARD MYH11 GAST GREM1 COL3A1 CLDN1 MMP1
